Gene lists read by software from the paper's tables and supplementary files (Rummagene). Names were converted to human gene symbols, whatever the organism studied; row order is not kept.

Genes (13): BID MMP9 ACTB SRSF2 CDK6 CD81 CDC26 IQGAP2 PIK3AP1 MAP2K1 SRSF1 SEPTIN6 MPO
Column: 41598_2024_Article_81693.nxml-Table_3-Unnamed_0; 41598_2024_81693_MOESM1_ESM.docx-0-Target_protein

Paper: PMC11612490
